Gene lists read by software from the paper's tables and supplementary files (Rummagene). Names were converted to human gene symbols, whatever the organism studied; row order is not kept.

Genes (8): BTAF1 FGFBP3 ICA1 KHDRBS2 NXPH1 TNIP2 UBL7 ZSWIM5
Column: pone.0026049.s002.xlsx-Sheet1-Unnamed_4
Caption: within the CNVs chosen for validation using the GeneAssistTM Copy number Assay Workflow Builder (**Table S1**)  TaqMan Real-Time PCR Copy Number Assays. At least one copy number variation assay was selected to validate each genomic region.(XLSX)  Click here for additional data file

Paper: PMC3189231
